Gene lists read by software from the paper's tables and supplementary files (Rummagene). Names were converted to human gene symbols, whatever the organism studied; row order is not kept.

Genes (303): A4GALT, AACS, ABAT, ABCC3, ABCC4, ABCC5, ABCD1, ABCD3, ACAD8, ACADL, ACADS, ACO1, ACOT8, ACP5, ACSL1, ACY1, ACY3, ACYP2, ADCY1, ADH1C, ADSS1, AGPAT2, AK1, AK3, AK4, AKR7A2, ALDH1A1, ALDH1L2, ALDH3A1, ALDH5A1, ALDH6A1, ALDH9A1, ALDOC, ALG3, ALOX5, AMDHD2, AMN, AMY2B, ANAPC11, AOX1, APOC1, APOE, APRT, ASAH1, ASL, ATP1A3, ATP4A, ATP6V1A, B3GALT6, B3GAT3, B3GNT4, B4GALT7, BCAT2, BCKDHB, BDH1, BLVRB, CA12, CA5B, CARNS1, CAT, CBR3, CD38, CDA, CH25H, CHDH, CHST13, CHST5, CINP, CKB, CKMT1B, CMPK1, CMPK2, COMTD1, COX8A, CPOX, CPS1, CPT1A, CSAD, CSGALNACT2, CYP2D6, CYP2F1, CYP4F12, CYP4F3, DCTPP1, DCXR, DDC, DEGS2, DGAT2, DGKQ, DHCR24, DHFR, DNMT3B, DPEP1, DPM3, DTYMK, EBP, ECHS1, ECI1, EHHADH, EHMT1, ENO3, ENTPD2, ENTPD4, ENTPD8, EPHX1, ETFB, ETFDH, ETNK1, FAH, FASN, FECH, FGA, FPGS, FPGT, FTL, G6PC3, GAL3ST1, GALK1, GALNS, GALNT11, GAMT, GCAT, GCDH, GCLC, GGT1, GLUD1, GLYCTK, GMPR, GNPDA2, GPAA1, GPT, GPX1, GPX2, GPX4, GSTZ1, GUK1, H6PD, HAGHL, HAS1, HK2, HMBS, HMGCL, HNMT, HS2ST1, HS3ST1, HS3ST6, HS6ST1, HSD11B2, HSD17B1, HSD17B4, HYAL3, IDO1, IDS, IDUA, INPP4A, INPPL1, ISYNA1, ITPA, ITPKA, KCNJ11, KHK, KMO, LAP3, LCAT, LDHD, LGSN, LHPP, MAN1C1, MAN2A2, MCAT, MCEE, ME1, MECR, MGAT3, MPST, MTHFR, MTMR3, MVD, MVK, NAA10, NAGK, NAGLU, NDST1, NDUFS7, NEU4, NME2, NME3, NME4, NMNAT3, NNT, NPR1, NT5C, NT5C3A, NT5E, NT5M, OPLAH, PAFAH1B3, PANK1, PAOX, PAPSS2, PCYT2, PDE1C, PEMT, PFAS, PFKFB3, PFKM, PGGHG, PGLS, PGP, PHOSPHO1, PI4KA, PIGO, PIGQ, PIGZ, PIK3C2B, PLA2G12A, PLA2G4B, PLCH1, PLD1, PLOD2, PLPP1, PMVK, PPCDC, PRODH, PRODH2, PSPH, PTDSS2, PTGES2, QPRT, RBP4, RDH10, RDH12, RDH5, SAT2, SCD, SCD5, SCP2, SDHD, SDSL, SGPL1, SGPP2, SLC11A1, SLC12A2, SLC12A5, SLC16A10, SLC17A3, SLC18A2, SLC22A3, SLC23A1, SLC23A2, SLC24A1, SLC25A10, SLC25A13, SLC26A1, SLC27A1, SLC27A5, SLC2A1, SLC2A3, SLC2A8, SLC34A3, SLC35D1, SLC37A4, SLC3A1, SLC3A2, SLC40A1, SLC46A1, SLC4A3, SLC4A4, SLC52A1, SLC52A3, SLC5A5, SLC6A8, SLC7A10, SLC7A5, SLC8A2, SLC9A2, SLCO2B1, SMPD2, SMPD3, SRM, ST3GAL3, ST3GAL6, ST6GALNAC2, SUCLA2, SUCLG2, SULT1A3, SULT2B1, TALDO1, TAT, TK1, TM7SF2, TST, TXN2, TXNRD1, TXNRD2, UAP1L1, UCP2, UGDH, UGT1A1, UGT1A8, UPP1, UQCR11, UROD
Column: 42003_2021_2095_MOESM9_ESM.xlsx-Series8H-leadingGene; 42003_2021_2095_MOESM9_ESM.xlsx-Series9-leadingGene
Caption: A549 and Calu-3 cells infected with SARS-CoV-2 with an MOI of 2 (Supplementary Data **7**)  Supplementary Data 7

Genes (145): ABCA1, ABCD3, ACHE, ACSL4, ACY3, ADCY1, ADH6, ADSS1, AGPAT2, AKR1C1, AKR7A2, ALDH1A1, ALDH1L2, ALDH3A1, ALDH5A1, ALOX12B, AMACR, AMPD3, ANAPC11, AOX1, APOC1, APOE, APRT, AQP1, ATP1A3, ATP2B4, B3GNT4, B3GNT5, BCAT2, BCKDHB, CA13, CAT, CHDH, CHST13, CHST2, CKMT1B, CMPK2, COMTD1, CPS1, CPT1C, CYP4F12, CYP4F3, DCXR, DDC, DEGS2, DGAT2, DHFR, DPM3, DTYMK, ECI1, EHHADH, ETFB, FGA, FPGT, GAL3ST1, GALNT11, GAMT, GCAT, GCDH, GFPT2, GK, GLYCTK, GPAM, GPAT3, GPT, GPX2, GSTZ1, GUCY1A2, HAGHL, HAS3, HIRIP3, HK2, HNMT, HS3ST6, HSD11B1, HSD11B2, IDO1, INPP4B, ISYNA1, KCNJ11, KHK, KMO, LGSN, LHPP, LIPG, MECR, MPST, NDUFB7, NME3, NT5E, NT5M, P4HA1, PAFAH1B3, PANK1, PAOX, PDE3A, PEMT, PFAS, PGLS, PGP, PIK3C2B, PLA2G12A, PLA2G4A, PLCH1, PLOD2, PLPP3, PPCDC, PPOX, PRODH, RBP4, RDH10, RDH5, SCD5, SLC11A1, SLC12A2, SLC12A5, SLC17A3, SLC18A2, SLC1A1, SLC23A1, SLC24A1, SLC25A10, SLC26A1, SLC27A5, SLC2A8, SLC37A4, SLC3A1, SLC40A1, SLC46A1, SLC52A1, SLC7A10, SLC7A2, SLC7A7, SLC9A2, SMPD3, SULT2B1, SUV39H1, TMEM91, TST, TXNRD2, UCP2, UGCG, UGDH, UGT1A1, UGT1A8
Column: 42003_2021_2095_MOESM9_ESM.xlsx-Series8R-leadingGene
Caption: A549 and Calu-3 cells infected with SARS-CoV-2 with an MOI of 2 (Supplementary Data **7**)  Supplementary Data 7

Genes (56): A1CF, CELF1, CELF2, CELF4, CELF6, CPEB4, DAZAP1, FMR1, FUS, GRSF1, HNRNPA1, HNRNPA1L2, HNRNPA2B1, HNRNPC, HNRNPCL1, HNRNPF, HNRNPH1, HNRNPH2, HNRNPH3, HNRNPK, HNRNPL, KHDRBS1, KHDRBS3, LIN28A, MBNL1, MSI1, NOVA1, NOVA2, PABPC1, PABPC4, PABPC5, PABPN1, PPIE, PTBP1, QKI, RALY, RBM24, RBM41, RBMS1, RBMS3, RBMY1A1, SART3, SRSF1, SRSF10, SRSF3, SRSF6, SRSF9, TARDBP, TIA1, TIAL1, YBX1, YBX2, YTHDC1, ZCRB1, ZFP36, ZNF638
Column: 42003_2021_2095_MOESM17_ESM.xlsx-Supplementary_Data_S15_enrichm-RBP
Caption: SARS-CoV-2 is different from that of the other two viruses (Supplementary Data 14 and **15**)  Supplementary Data 15

Genes (58): CELF2, CELF4, CELF5, CELF6, CPEB4, DAZAP1, EIF4B, ELAVL1, ELAVL2, FMR1, FUS, GRSF1, HNRNPA1, HNRNPA1L2, HNRNPA2B1, HNRNPC, HNRNPCL1, HNRNPDL, HNRNPF, HNRNPH1, HNRNPH2, HNRNPH3, HNRNPK, HNRNPL, KHDRBS1, KHDRBS3, LIN28A, MBNL1, MSI1, NOVA1, NOVA2, PABPC1, PABPC3, PABPC4, PABPC5, PABPN1, PPIE, PTBP1, RALY, RBFOX1, RBM24, RBM41, RBMS1, RBMS3, RBMY1A1, SART3, SRSF1, SRSF10, SRSF3, SRSF6, TIA1, TIAL1, YBX1, YBX2, YTHDC1, ZCRB1, ZFP36, ZNF638
Column: 42003_2021_2095_MOESM15_ESM.xlsx-Supplementary_Data_S13_RBPvali-RBP; 42003_2021_2095_MOESM14_ESM.xlsx-Supplementary_Data_S12_RBP_enri-RBP
Caption: we interrogated publicly available data to further investigate the putative SARS-CoV-2/RBP interactions (Supplementary Data **13**)  Supplementary Data 13

Genes (60): A1CF, CELF1, CELF2, CELF4, CELF5, CELF6, CPEB4, DAZAP1, FMR1, FUS, GRSF1, HNRNPA1, HNRNPA1L2, HNRNPA2B1, HNRNPC, HNRNPCL1, HNRNPDL, HNRNPF, HNRNPH1, HNRNPH2, HNRNPH3, HNRNPK, HNRNPL, HNRNPLL, IGF2BP2, KHDRBS1, KHDRBS2, KHDRBS3, KHSRP, LIN28A, MBNL1, NOVA1, NOVA2, PABPC1, PABPC3, PABPC4, PABPN1, PPIE, PTBP1, RALY, RBFOX1, RBM24, RBMS1, RBMS3, RBMY1A1, SART3, SRSF1, SRSF10, SRSF3, SRSF6, SRSF9, TARDBP, TIAL1, TUT1, U2AF2, YBX1, YBX2, YTHDC1, ZFP36, ZNF638
Column: 42003_2021_2095_MOESM16_ESM.xlsx-Supplementary_Data_S14_enrichm-RBP
Caption: motifs in SARS-CoV-2 is different from that of the other two viruses (Supplementary Data **14**)  Supplementary Data 14

Genes (70): AARS1, ADPGK, AFAP1, AFAP1L1, ALDH1A3, ARHGAP21, ASCC1, ATF4, B4GALT1, BBS10, CENPP, CSF2, DAP, DDX39A, DUSP16, EIF4A1, ESF1, FECH, FKBP5, FN1, FXR1, HPS1, HSD11B1, IL31RA, IL32, IRAK1, JDP2, MACROH2A1, MFN1, MTSS1, MYBBP1A, MYC, NACC2, NFYB, PDGFB, PDXDC1, PDZK1IP1, PHGDH, POLE4, PRDM1, PTPN12, RHCG, RHOB, RNF169, RTF1, SACK1G, SCAPER, SERPINA3, SERPINB1, SLC1A4, SLC38A7, SLPI, SMARCA1, SNX8, SOCS6, SOS1, TAF7, TLR2, TMEM214, TMEM50B, TPCN1, TRIM16, UBC, VNN2, WNT7A, YARS1, YBX1, ZC3H15, ZFYVE21, ZSWIM9
Column: 42003_2021_2095_MOESM4_ESM.xlsx-2a-3Datasets-Gene_Info
Caption: in the biopsy samples. Thus, the final set consisted of 73 DEGs (Supplementary Data **2a**)  Supplementary Data 2

Genes (72): AARS1, ADPGK, AFAP1, AFAP1L1, ALDH1A3, ARHGAP21, ASCC1, ATF4, B4GALT1, BBS10, CENPP, CSF2, DAP, DCXR, DDX39A, DUSP16, EIF4A1, ESF1, FECH, FKBP5, FN1, FXR1, HPS1, HSD11B1, IL31RA, IL32, IRAK1, JDP2, MACROH2A1, MFN1, MT-CYB, MTSS1, MYBBP1A, MYC, NACC2, NFYB, PDGFB, PDXDC1, PDZK1IP1, PHGDH, POLE4, PRDM1, PTPN12, RHCG, RHOB, RNF169, RTF1, SACK1G, SCAPER, SERPINA3, SERPINB1, SLC1A4, SLC38A7, SLPI, SMARCA1, SNX8, SOCS6, SOS1, TAF7, TLR2, TMEM214, TMEM50B, TPCN1, TRIM16, UBC, VNN2, WNT7A, YARS1, YBX1, ZC3H15, ZFYVE21, ZSWIM9
Column: 42003_2021_2095_MOESM4_ESM.xlsx-2a-3Datasets-Unnamed_3
Caption: in the biopsy samples. Thus, the final set consisted of 73 DEGs (Supplementary Data **2a**)  Supplementary Data 2

Genes (2103): AACS, AAMP, AARS1, ABCB10, ABCB8, ABCB9, ABCF2, ABCF3, ABRAXAS1, ABRAXAS2, ACLY, ACOT7, ACSL1, ACTB, ACTL6A, ACTMAP, ACTN4, ACTR1A, ACVR1, ACVR2A, ADAM28, ADAM8, ADCK5, ADCY3, ADCY6, ADD1, ADGRA3, ADGRG1, ADIPOR2, ADPGK, ADPRM, ADRA2C, ADRM1, AEBP2, AFAP1, AFAP1L1, AGAP3, AGO4, AHCY, AHSA1, AIFM1, AJUBA, AK7, AKAP10, AKAP7, AKNA, AKT1, AKT1S1, AKT2, AKT3, ALDH18A1, ALDH1A3, ALDH9A1, ALG1, ALG12, ALG14, ALG3, ALKBH5, ALOX5, ALPK1, ALS2CL, ALYREF, AMACR, AMIGO2, AMN1, AMOTL2, AMPD2, ANAPC11, ANAPC15, ANAPC5, ANAPC7, ANKMY2, ANKRA2, ANKRD1, ANKRD11, ANKS3, ANKS6, ANP32E, ANXA4, ANXA5, ANXA6, AP1B1, AP1G2, AP1M1, AP1S1, AP2A1, AP2M1, AP2S1, AP3D1, AP4M1, AP4S1, AP5Z1, APEH, APH1B, APMAP, APOC1, ARF1, ARF3, ARFGAP2, ARFIP1, ARHGAP1, ARHGAP12, ARHGAP21, ARHGAP32, ARHGAP39, ARHGAP42, ARHGDIA, ARHGEF28, ARID4A, ARIH2, ARL14EP, ARL2BP, ARMC9, ARPC1B, ARPC4, AS3MT, ASB7, ASCC1, ASCC2, ASNS, ATAD2, ATAD2B, ATAD3A, ATAD3B, ATF1, ATF4, ATF6B, ATG14, ATG4B, ATG9A, ATIC, ATL3, ATOSA, ATP13A1, ATP13A2, ATP1B1, ATP1B3, ATP2A3, ATP5F1A, ATP5F1B, ATP5IF1, ATP5MC1, ATP5MC3, ATP5ME, ATP5MJ, ATP6AP1, ATP6V0B, ATP6V0C, ATP6V0D1, ATP9A, ATXN2, ATXN3, ATXN7, AUP1, AURKA, B3GALT9, B3GAT3, B4GALNT1, B4GALT1, B4GALT2, B9D2, BABAM1, BAG2, BAG3, BAIAP2L1, BAP1, BBC3, BBS10, BBS12, BCAP31, BCAR3, BCCIP, BCL2L12, BCL2L2, BCLAF3, BCO2, BEST1, BEX3, BFAR, BHLHE40, BHLHE41, BICRAL, BID, BIN3, BLZF1, BMP4, BMPER, BNIP1, BNIP2, BORCS6, BRCC3, BRD10, BRD8, BRI3BP, BRICD5, BSG, BTBD6, BTD, BTF3L4, BTG1, BUB1, BUD23, C11orf58, C11orf68, C12orf60, C14orf93, C19orf25, C1GALT1, C1RL, C1orf216, C1orf74, C22orf23, C2CD3, C2orf42, C6orf62, C9orf78, C9orf85, CABIN1, CABLES2, CACNG6, CACYBP, CALM1, CALM3, CALR, CAMK1, CAPN15, CAPNS1, CARS2, CASC3, CASK, CASP8, CASP9, CAT, CAVIN1, CBLB, CBS, CCAR2, CCDC112, CCDC122, CCDC124, CCDC125, CCDC137, CCDC144A, CCDC150, CCDC167, CCDC174, CCDC18, CCDC198, CCDC50, CCDC86, CCNA2, CCNB1IP1, CCNG2, CCNI, CCNL1, CCNO, CCNT2, CCPG1, CCT2, CCT6A, CCT6B, CCT7, CD151, CD22, CD320, CD81, CDC14A, CDC37, CDC42EP3, CDC42EP5, CDC6, CDCA2, CDCA4, CDCA7, CDCA8, CDH1, CDIPT, CDK17, CDK2, CDK2AP2, CDKN1B, CDS1, CEBPZ, CENPI, CENPP, CENPV, CENPW, CEP120, CEP135, CEP290, CEP63, CES2, CFAP119, CFAP20, CFAP263, CFAP410, CFL1, CFL2, CHAC2, CHCHD1, CHCHD10, CHCHD5, CHCHD6, CHID1, CHMP1A, CHMP4C, CHPF, CHPF2, CHRNA5, CHRNB1, CHST7, CIAO2B, CIAO3, CINP, CIP2A, CIT, CKAP2, CKS1B, CKS2, CLASP1, CLCC1, CLCN2, CLCN4, CLDND1, CLEC4E, CLGN, CLIP1, CLIP4, CLK1, CLMN, CLPB, CLPP, CLPTM1, CLPTM1L, CLTA, CLU, CLUH, CMPK1, CMTM3, CMTR2, CNEP1R1, CNFN, CNN3, CNNM3, CNOT10, CNOT2, CNOT8, CNPY4, CNTRL, COA4, COA6, COG4, COL4A3, COL4A4, COMMD1, COMMD5, COPB1, COPB2, COPRS, COPS7A, COPS7B, COPS8, COPS9, COQ5, COQ8B, CORO1A, CORO2A, COX14, COX19, COX6B2, COX7A2L, COX8A, COXFA4, CP, CPAMD8, CPLANE1, CPNE1, CPOX, CPSF1, CPSF2, CPSF6, CPT1A, CRBN, CREB3, CREG1, CRELD2, CSF2, CSGALNACT1, CSNK1G3, CSNK2A1, CSNK2A2, CSRP2, CSTA, CSTF2, CSTPP1, CTBP1, CTBP2, CTDNEP1, CTNNB1, CTNS, CTSA, CTSO, CTSZ, CXCL16, CXCL6, CXXC1, CXorf38, CYB561D2, CYB5B, CYB5R3, CYBA, CYBC1, CYBRD1, CYC1, CYP1A1, CYP1B1, CYP24A1, CYP51A1, CYSTM1, DAB2, DAD1, DAG1, DAP, DAPP1, DARS2, DAXX, DBN1, DBNDD1, DBNL, DCAF5, DCTN1, DCTN4, DCXR, DDB1, DDHD2, DDIT4, DDX1, DDX19A, DDX23, DDX27, DDX39A, DDX41, DDX5, DDX50, DDX54, DDX59, DEAF1, DEF8, DENND1B, DENND6A, DEPDC1B, DERL3, DESI1, DESI2, DEXI, DGCR8, DGKD, DGKZ, DHCR7, DHRS1, DHX38, DHX9, DIAPH2, DLC1, DLG1, DLG4, DMTF1, DNA2, DNAAF5, DNAAF8, DNAAF9, DNAJB1, DNAJB11, DNAJC11, DNLZ, DNMT1, DNMT3B, DOCK10, DOCK6, DONSON, DOP1A, DOP1B, DPCD, DPM2, DPM3, DPP3, DRC9, DRG1, DTL, DUOX1, DUS2, DUS3L, DUSP16, DUSP23, DYNC1LI1, DYNLL1, DYRK1A, DZIP3, E2F8, EARS2, ECE1, ECHDC3, EDC4, EDN1, EEFSEC, EFCAB13, EFHD2, EFTUD2, EI24, EIF1, EIF1B, EIF2A, EIF2AK1, EIF2B1, EIF2B2, EIF2B5, EIF2S2, EIF2S3, EIF3B, EIF3E, EIF4A1, EIF4A2, EIF4EBP2, EIF4H, EIF5A, EIF5AL1, ELAC2, ELF2, ELOB, ELP6, EMC3, EMC4, EMC8, EML3, EMP3, ENO1, ENTREP3, EOGT, EPB41L1, EPC1, EPC2, EPDR1, EPHA4, EPHB4, EPHB6, EPN1, EPS15, ERAL1, ERCC1, ERCC2, ERCC3, ERH, ERI3, ESCO1, ESF1, ESPL1, ETFB, EVI5L, EVL, EXOC1, EXOC7, EXOSC2, EXOSC3, EXOSC4, EXTL3, EZH1, EZH2, FAABTP, FAAH2, FABP5, FADS1, FAHD1, FAM117A, FAM169A, FAM174C, FAM20C, FAM220A, FAM221A, FAM227B, FAM241A, FAM3A, FARS2, FARSA, FAS, FASN, FASTKD4, FAT1, FBLIM1, FBXL20, FBXO41, FBXO43, FBXO45, FBXO5, FBXO9, FBXW5, FBXW7, FCHO2, FCHSD2, FDFT1, FECH, FGD4, FGF19, FGF2, FGFBP3, FGFR1, FGFR2, FH, FHOD1, FIBP, FILIP1L, FIS1, FKBP1A, FKBP4, FKBP5, FLOT1, FLOT2, FLT3LG, FLVCR1, FN1, FNTA, FOXJ3, FOXO1, FOXO3, FPGS, FRMD4A, FTO, FTSJ3, FUNDC2, FUT1, FXR1, FXYD5, FZR1, G0S2, GAB1, GAB2, GABARAPL2, GALNT14, GALNT2, GAPDH, GATAD1, GCA, GCC1, GCH1, GCLC, GDF15, GDPD1, GET3, GET4, GFOD1, GFUS, GGA2, GGCT, GGH, GGT1, GIN1, GINS3, GIT1, GJA1, GJB2, GJB3, GJC1, GLA, GLDC, GLRX5, GLYR1, GMPPA, GMPPB, GNA11, GNAI2, GNB1L, GNB2, GOLGA5, GOLGA8B, GOLGB1, GOLIM4, GOLT1A, GOPC, GORASP1, GOSR1, GOSR2, GOT2, GPATCH8, GPBP1L1, GPCPD1, GPKOW, GPN3, GPNMB, GPR137, GPR39, GPT2, GRAMD1B, GRB2, GREM1, GRK3, GRPEL2, GRWD1, GSAP, GSDMB, GSDMD, GSDME, GSE1, GSPT1, GSR, GSTCD, GTF2F2, GTF2H1, GTF3C2, GTF3C5, GTSE1, H1-0, H1-2, H2AJ, H2BC12, H3-3B, HACD2, HACD3, HACL2, HARS1, HAT1, HAX1, HDAC1, HDAC3, HDGF, HDIP1, HDLBP, HEATR3, HECA, HELB, HERC2, HERPUD2, HES1, HES6, HFE, HIBCH, HM13, HMBOX1, HMBS, HMCES, HMG20A, HMGA1, HMGCR, HMGCS1, HMGXB4, HMOX2, HNRNPH3, HNRNPL, HNRNPM, HNRNPU, HNRNPUL1, HNRNPUL2, HOXB5, HOXB6, HOXB9, HPDL, HPS1, HPS4, HRAS, HSBP1, HSD11B1, HSD17B14, HSD17B4, HSD17B7, HSD3B7, HSP90AB1, HSPA14, HSPA2, HSPA8, HSPB1, HSPH1, HTATSF1, HTRA2, HUNK, IAH1, IBTK, ICA1, ICAM3, IDH3B, IDH3G, IFRD2, IFT22, IGBP1, IGFBP6, IL10RB, IL11RA, IL18, IL1RN, IL2RG, IL31RA, IL32, IL7, ILF2, ILF3, ILKAP, IMMT, IMP3, IMP4, IMPA1, IMPDH1, INCENP, INF2, INHBE, INO80D, INPP4B, INTS1, INTS10, INTS6, INTS8, IP6K1, IPO9, IQCE, IQGAP2, IRAK1, IRAK3, IRAK4, ISOC2, ITGAE, ITGB1BP1, ITM2C, ITPA, ITPKC, ITSN2, IVNS1ABP, JDP2, JMJD8, JMY, JOSD1, JOSD2, KANK2, KAT2A, KATNB1, KATNBL1, KBTBD2, KBTBD4, KCNS3, KCNT2, KCTD18, KDM1A, KHNYN, KHSRP, KIAA0040, KIAA2013, KIF14, KIF23, KIF3A, KLF12, KLF2, KLF3, KLF7, KLHDC10, KLHDC4, KLHDC7B, KLHL24, KMT2D, KMT5B, KPNA4, KPNA5, KRABD4, KRABD5, KRT16, KRT6B, KRT8, KRT80, KTN1, KXD1, L3MBTL2, L3MBTL4, LACC1, LACTB, LAGE3, LAMP1, LAMTOR1, LAMTOR4, LANCL2, LAPTM4B, LARGE1, LARP1B, LAS1L, LASP1, LCA5, LDAF1, LDHB, LETM1, LETMD1, LGALSL, LIG4, LIPT1, LMAN2, LMAN2L, LMBRD1, LMNB1, LONP2, LONRF2, LOX, LPCAT3, LRATD2, LRIF1, LRIG2, LRP5, LRP8, LRPAP1, LRRC42, LRRC47, LRRC49, LRRC59, LRRC8B, LRRC8C, LRRC8D, LRSAM1, LRWD1, LSG1, LSM10, LSM12, LSM2, LSM3, LSM7, LSS, LTA4H, LTAP1, LTB, LTBP3, LURAP1L, LYPLA2, LYPLAL1, MACROH2A1, MAD1L1, MAD2L2, MAEA, MAGED1, MAGEF1, MALL, MAN2A2, MANF, MAP10, MAP3K11, MAP3K14, MAP3K3, MAP3K8, MAP4K2, MAP4K3, MAP4K5, MAP6D1, MAP7D2, MAP7D3, MAPK8, MAPKAP1, MAPKAPK3, MAPKAPK5, MAPRE2, MARS1, MAST4, MASTL, MATN3, MB, MBOAT7, MBP, MCAM, MCCC2, MCM8, MCMBP, MCOLN1, MCOLN3, MCRS1, MDGA1, MDH2, MDM4, MEA1, MED10, MED29, MEF2A, METTL13, METTL17, METTL18, METTL3, METTL4, METTL5, MFN1, MFN2, MFSD11, MGAT1, MGAT2, MGAT4B, MIA2, MIA3, MICB, MICU1, MID2, MIDEAS, MIEN1, MIER1, MINDY4, MIOS, MIPOL1, MITF, MIX23, MKKS, MKRN2, MLEC, MLF2, MLH1, MLLT10, MLST8, MLYCD, MMAA, MMAB, MMADHC, MMD, MMP15, MN1, MNS1, MOB2, MOCOS, MOGS, MOSMO, MOSPD1, MOSPD3, MPND, MPV17L2, MRM2, MRNIP, MRPL13, MRPL20, MRPL27, MRPL3, MRPL33, MRPL35, MRPL37, MRPL43, MRPL49, MRPL51, MRPL52, MRPL53, MRPS10, MRPS14, MRPS18A, MRPS2, MRPS25, MRPS28, MRPS7, MSANTD4, MSH2, MSH6, MSL2, MSTO1, MTA2, MTCH1, MTCH2, MTFP1, MTFR1L, MTG1, MTHFD1L, MTIF3, MTMR10, MTMR3, MTSS1, MTUS1, MTX1, MXI1, MYBBP1A, MYC, MYCBP, MYDGF, MYEF2, MYG1, MYH10, MYL6, MYNN, MYO10, MYO1B, MYO1D, MYO9A, MYO9B, MYRF, MYSM1, MZF1, N4BP2L2, N4BP3, NAA40, NABP2, NACC2, NADSYN1, NAGA, NAGLU, NAGPA, NAP1L1, NARF, NARS1, NAV1, NBN, NCAPD3, NCAPG2, NCAPH, NCAPH2, NCBP2AS2, NCCRP1, NCDN, NCEH1, NCK1, NCK2, NCKIPSD, NCLN, NDC1, NDUFA11, NDUFA12, NDUFA13, NDUFA8, NDUFA9, NDUFAB1, NDUFAF6, NDUFB1, NDUFB11, NDUFB2, NDUFB3, NDUFB6, NDUFC1, NDUFC2, NDUFS1, NDUFS7, NECAB3, NECAP1, NECAP2, NECTIN1, NEDD1, NEDD8, NEIL3, NEK9, NELFB, NELFCD, NEMP1, NES, NETO2, NFE2L1, NFE2L2, NFS1, NFYB, NHSL1, NIBAN2, NIF3L1, NKTR, NLE1, NMB, NMD3, NMRAL1, NNMT, NOAZFP, NOC2L, NOP10, NOP56, NOSIP, NPHP4, NPRL2, NPRL3, NPY1R, NQO2, NR1H2, NRBF2, NRCAM, NRM, NRP1, NSF, NSMF, NSRP1, NTMT1, NTN4, NUAK1, NUAK2, NUCB1, NUDC, NUDCD1, NUP188, NUP210, NUP54, NUP62CL, NUP93, NUSAP1, OAZ1, OAZ2, OCLN, ODF2, OFD1, OGFOD3, OGT, OLFM1, ORAI2, OSGIN2, OTUB1, OXR1, OXSR1, P4HB, PABIR3, PABPC1, PAK4, PAN2, PANK1, PAPOLG, PAPSS1, PAQR9, PARK7, PARP1, PARP4, PARVB, PAWR, PBX1, PC, PCDHGC3, PCED1A, PCED1B, PCK2, PCMTD1, PCNT, PCNX3, PCSK7, PDAP1, PDCD10, PDCD5, PDCD6, PDE10A, PDE4B, PDE9A, PDF, PDGFA, PDGFB, PDIA4, PDIA5, PDIA6, PDLIM2, PDXDC1, PDXP, PDZK1IP1, PELI2, PELI3, PEPD, PES1, PET100, PEX12, PEX16, PFAS, PFDN4, PFN1, PGAM1, PGAM5, PGAP3, PGAP6, PGBD4, PGGT1B, PGM2, PGRMC1, PHB1, PHC2, PHF21A, PHGDH, PHKG2, PHRF1, PHTF1, PHYKPL, PI4KA, PIBF1, PIERCE1, PIGS, PIGT, PIK3IP1, PIM1, PIP5K1C, PITPNM1, PJA1, PKM, PLA2G15, PLA2G4A, PLAA, PLAG1, PLCB3, PLD1, PLD6, PLEKHA5, PLEKHJ1, PLIN3, PLK2, PLOD1, PLRG1, PMF1, PMM2, PMPCA, PMPCB, PMVK, PNISR, PNKD, PNKP, PNMA2, PNP, PNPLA6, PNPLA8, POC5, PODXL2, POF1B, POGK, POGZ, POLA1, POLD2, POLD3, POLDIP2, POLE2, POLE3, POLE4, POLI, POLR1A, POLR1C, POLR2C, POLR2E, POLR2F, POLR2I, POLR2M, POLR3D, POLR3GL, POLR3K, POMT2, POP1, POP4, POP5, POR, POT1, POU2F1, PPARGC1A, PPFIBP2, PPHLN1, PPIB, PPIF, PPIL1, PPIL2, PPIL4, PPM1G, PPME1, PPP1CA, PPP1R15B, PPP1R2, PPP1R9A, PPP2R1A, PPP2R1B, PPP2R5C, PPP4R2, PPP4R3A, PPP5C, PPP6C, PPP6R1, PPP6R2, PRCP, PRDM1, PRDX1, PREB, PRELID1, PRELID3B, PRKACA, PRKACB, PRKAR1B, PRKCH, PRMT7, PRPS1, PRPS2, PRTG, PSAT1, PSG4, PSIP1, PSKH1, PSMA2, PSMA7, PSMB2, PSMB6, PSMC1, PSMC2, PSMC3, PSMC4, PSMC5, PSMD1, PSMD13, PSMD2, PSMD3, PSMD8, PSMD9, PSME3, PSMF1, PSMG3, PTBP1, PTDSS1, PTDSS2, PTEN, PTER, PTK2, PTK6, PTPA, PTPN12, PTPN21, PTPRJ, PTPRM, PTPRU, PUF60, PWWP3A, PXDC1, PYROXD1, QARS1, QDPR, QNG1, QPCT, QPCTL, QTMAN, R3HDM1, R3HDM2, RAB11FIP3, RAB1B, RAB2B, RAB3IP, RAB5A, RAB5C, RAB5IF, RABAC1, RABEP2, RABGAP1, RABGAP1L, RABGGTB, RAD17, RAD52, RALA, RALGPS2, RALY, RAN, RANBP3, RAP1GAP2, RAP2C, RAPGEF2, RARA, RARRES1, RASA2, RASEF, RASGRP1, RASL11A, RBBP7, RBFOX2, RBM10, RBM17, RBM19, RBM22, RBM39, RBM45, RBM4B, RBMX2, RC3H1, RCOR3, RDH11, RDH14, RELL2, RFTN1, RFX3, RHBDL2, RHCG, RHOB, RHOC, RHOT1, RHOT2, RIDA, RIMKLA, RIMKLB, RIN2, RITA1, RMP64, RNASEH1, RND1, RNF123, RNF139, RNF145, RNF157, RNF169, RNF181, RNF187, RNF214, RNF215, RNF217, RNF24, RNF40, RNF41, RNPS1, RORA, RP9, RPA1, RPA2, RPA3, RPAIN, RPAP2, RPF2, RPGRIP1L, RPL26, RPL5, RPL9, RPN1, RPN2, RPS19, RPS19BP1, RPS28, RPS6KA1, RPS6KA4, RPUSD3, RRAGA, RRM2, RRM2B, RRN3, RRP36, RRP7A, RRP9, RSL1D1, RSPRY1, RTCB, RTEL1, RTF1, RTF2, RTL8A, RTL8B, RTL8C, RTN4IP1, RUFY2, RUFY3, RUSF1, RUVBL1, S100A4, S100P, S100PBP, SAA2-SAA4, SACK1G, SAE1, SAFB, SAFB2, SAMD15, SAMM50, SAP30, SARS1, SARS2, SATB2, SBF2, SCAF1, SCAMP1, SCAMP2, SCAMP3, SCAMP4, SCAP, SCAPER, SCFD2, SCLY, SCO1, SCP2, SDC1, SDCBP2, SDCCAG8, SDF2, SDF2L1, SDF4, SDHA, SDHB, SDK2, SEC11C, SEC61A1, SECISBP2, SELE, SEM1, SENP3, SENP6, SENP7, SEPHS2, SEPSECS, SEPTIN5, SEPTIN6, SEPTIN9, SERF2, SERPINA3, SERPINB1, SERPINB2, SERPINB3, SERPINH1, SERTAD4, SESN3, SETD2, SETD5, SETDB2, SF3B5, SF3B6, SFN, SFPQ, SFXN1, SFXN5, SGMS1, SGO1, SGPL1, SGPP2, SGTA, SH3BP5L, SH3GLB1, SH3PXD2B, SH3RF1, SHARPIN, SHCBP1, SHISA4, SHKBP1, SHQ1, SHROOM2, SIAH1, SIAH2, SIM2, SINHCAF, SIPA1L1, SIPA1L2, SIRT5, SKIC8, SKP1, SKP2, SLBP, SLC12A6, SLC16A5, SLC16A9, SLC1A4, SLC22A15, SLC24A1, SLC25A19, SLC25A36, SLC25A39, SLC25A5, SLC27A3, SLC27A4, SLC30A4, SLC35A2, SLC35A4, SLC35B1, SLC35B2, SLC35E4, SLC38A11, SLC38A12, SLC38A2, SLC38A7, SLC39A7, SLC41A2, SLC43A1, SLC4A2, SLC50A1, SLC52A2, SLC61A1, SLC75A1, SLC7A2, SLC9B1, SLCO1B3, SLPI, SMAD2, SMAD7, SMARCA1, SMARCA4, SMC1A, SMIM14, SMIM30, SMNDC1, SMPD4, SNAI2, SNAI3, SNAP25, SNAP47, SND1, SNRNP40, SNRPA1, SNRPD2, SNTB1, SNU13, SNX1, SNX16, SNX17, SNX24, SNX6, SNX8, SOCS6, SOD1, SORD, SOS1, SOS2, SOX4, SPATA33, SPECC1, SPIDR, SPINDOC, SPOUT1, SPP1, SPPL2A, SPR, SPRED2, SPTBN1, SPTBN2, SQLE, SQSTM1, SRA1, SREBF2, SREK1IP1, SRGAP1, SRM, SRPK2, SRRT, SRSF9, SS18, SSBP1, SSRP1, ST6GAL1, ST6GALNAC3, STAG3, STAM2, STAP2, STARD3, STARD3NL, STARD7, STAT4, STEAP1B, STIP1, STK11IP, STK17B, STK24, STK25, STK36, STK38L, STMN3, STOML2, STRAP, STX16, STX17, STXBP3, SUGP2, SUMO3, SURF2, SURF4, SUSD6, SUV39H2, SWAP70, SYCE1L, SYDE2, SYNJ2, SYT1, SYT12, SYTL2, SYTL3, TAF1C, TAF1D, TAF4B, TAF7, TAGLN2, TANGO2, TANK, TAOK2, TAOK3, TAPT1, TARBP2, TATDN2, TATDN3, TAX1BP1, TAX1BP3, TBC1D15, TBC1D22B, TBC1D23, TBC1D4, TBC1D9B, TBL3, TCEA1, TCF19, TCF3, TCF7L2, TCP11L2, TEX261, TFDP1, TGDS, TGIF1, THAP5, THAP6, THG1L, THOC7, THUMPD1, TIA1, TICAM1, TIFA, TIGD6, TIMELESS, TIMM17A, TIMM29, TIMM50, TIMM8B, TIMP3, TJP1, TK2, TLR2, TLR6, TM7SF3, TM9SF1, TMBIM1, TMCC1, TMED1, TMED3, TMED9, TMEM106B, TMEM106C, TMEM109, TMEM115, TMEM127, TMEM138, TMEM161A, TMEM167B, TMEM168, TMEM170A, TMEM179B, TMEM183A, TMEM203, TMEM208, TMEM214, TMEM222, TMEM237, TMEM248, TMEM258, TMEM267, TMEM268, TMEM35B, TMEM50B, TMEM53, TMEM70, TMEM97, TMOD2, TMSB4X, TMT1A, TNFAIP6, TNFRSF11A, TNS1, TOE1, TOM1L1, TOMM22, TOMM34, TOMM5, TOR1A, TOR1AIP2, TOR4A, TOX3, TP53BP1, TP53BP2, TPCN1, TPGS2, TPI1, TPM3, TPRA1, TPT1, TRA2B, TRABD, TRABD2B, TRAF3, TRAF5, TRAF7, TRAP1, TRAPPC1, TRAPPC5, TRIB3, TRIM13, TRIM16, TRIM23, TRIM28, TRIM4, TRIM54, TRIP10, TRMT1, TRMT10B, TRMT13, TRMT2A, TRMT5, TRMT61A, TRMU, TRPC1, TRPM7, TRUB1, TRUB2, TSC22D2, TSEN15, TSPAN12, TSPAN17, TSPAN2, TSPAN3, TSPAN31, TSPAN4, TSPO, TSPYL4, TSR3, TTBK2, TTC1, TTC17, TTC33, TTC7B, TTC9, TTF2, TTI1, TTLL3, TTLL5, TTPAL, TUB, TUBA1A, TUBA1B, TUBA1C, TUBA4A, TUBB, TUBB2B, TUBB3, TUBB6, TUBE1, TUBGCP2, TUFM, TULP4, TUT7, TXN, TXN2, TXNDC17, TXNRD1, TYW5, U2AF1, U2SURP, UBA1, UBA52, UBAC1, UBB, UBC, UBE2C, UBE2N, UBE2R2, UBE2W, UBL3, UBL4A, UBL5, UBLCP1, UBN2, UBR7, UBTD2, UBXN2A, UEVLD, UFD1, UFL1, ULK1, UMPS, UNC45A, UQCC1, UQCC3, UQCC5, UQCR11, UQCRC1, UQCRFS1, URM1, UROD, USF2, USP11, USP13, USP25, USP3, USP31, USP33, USP39, USP5, USPL1, UTP6, UVRAG, UXT, VAC14, VANGL1, VARS1, VAV1, VCP, VCPIP1, VDAC1, VEZT, VGLL3, VHL, VIM, VKORC1, VMP1, VNN2, VPS45, VPS4A, VPS54, VXN, WAC, WDFY1, WDR4, WDR45, WDR46, WDR54, WDR5B, WDR74, WDR77, WDR81, WDR83OS, WDSUB1, WFS1, WIPI2, WNT7A, WNT7B, WRNIP1, XBP1, XIAP, XPO7, XRCC1, XRCC5, XRCC6, XXYLT1, YARS1, YBX1, YEATS2, YIF1B, YIPF3, YPEL1, YPEL5, YTHDC1, YWHAE, YWHAQ, YWHAZ, ZBED11, ZBED5, ZBED8L, ZBTB10, ZBTB2, ZBTB43, ZC3H11A, ZC3H15, ZC3H6, ZC3H7A, ZCCHC17, ZCCHC8, ZCCHC9, ZDHHC17, ZDHHC8, ZEB1, ZFAND2B, ZFAND3, ZFHX3, ZFP90, ZFYVE21, ZHX2, ZMAT1, ZMAT2, ZMIZ1, ZMYM5, ZMYND8, ZNF140, ZNF16, ZNF185, ZNF197, ZNF22, ZNF226, ZNF260, ZNF264, ZNF274, ZNF280C, ZNF280D, ZNF285, ZNF329, ZNF33A, ZNF34, ZNF350, ZNF354A, ZNF397, ZNF404, ZNF417, ZNF419, ZNF436, ZNF438, ZNF451, ZNF461, ZNF484, ZNF502, ZNF511, ZNF512B, ZNF516, ZNF529, ZNF532, ZNF543, ZNF561, ZNF562, ZNF566, ZNF567, ZNF570, ZNF572, ZNF576, ZNF581, ZNF585A, ZNF585B, ZNF605, ZNF609, ZNF615, ZNF623, ZNF624, ZNF671, ZNF674, ZNF711, ZNF772, ZNF773, ZNF805, ZNF827, ZNF845, ZNF875, ZNG1E, ZNHIT6, ZNRD2, ZRANB1, ZSCAN12, ZSCAN21, ZSCAN30, ZSCAN9, ZSWIM9, ZW10, ZXDA
Column: 42003_2021_2095_MOESM4_ESM.xlsx-2b-DEGs_Cell_Lines-gene_id
Caption: in the biopsy samples. Thus, the final set consisted of 73 DEGs (Supplementary Data **2a**)  Supplementary Data 2

Paper: PMC8128904 (part 2 of 3)
